Paper: PMC11922412
Gene lists read by software from the paper's tables and supplementary files (Rummagene). Names were converted to human gene symbols, whatever the organism studied; row order is not kept.

Column: medi-104-e41826.nxml-Table_1-Gene_symbol
Genes (15): ABCD3, AGL, ALG6, DPYD, HNRNPR, HS2ST1, MACF1, PCSK9, PIGK, PRDM16, RERE, RNPC3, SLC35A3, SLC35D1, TRIT1

Column: medi-104-e41826.nxml-Table_1-Gene_symbol_1
Genes (14): DOCK7, ECE1, GLMN, GPR88, JAK1, LEPR, NFIA, PER3, PGM1, PINK1, RPE65, TNNI3K, TP73, ZMPSTE24

Column: medi-104-e41826.nxml-Table_3-Name
Genes (13): AGL, ALG6, DOCK7, DPYD, JAK1, LEPR, PCSK9, PIGK, PRDM16, RERE, SLC35A3, SLC35D1, ZMPSTE24

Column: medi-104-e41826.nxml-Table_3-Name_1
Genes (13): ABCD3, ECE1, GLMN, HNRNPR, HS2ST1, MACF1, NFIA, PER3, PGM1, PINK1, RNPC3, TP73, TRIT1
